Paper: PMC3373548
Gene lists read by software from the paper's tables and supplementary files (Rummagene). Names were converted to human gene symbols, whatever the organism studied; row order is not kept.

Column: pone.0039016.s005.xls-Sheet1-Unnamed_1
Caption: , **Table S2**  Inversely correlated genes with high reliability. (XLS)  Click here for additional data file
Genes (432): GFPT2, WNT5B, CXADR, GPHN, PTPN22, SRGAP1, SHTN1, CAPN12, TMEM63A, CDK20, VSIG4, MYO1G, TAP1, TNFSF4, GFRA2, MT3, TAS2R5, JPH3, IL21R, C1GALT1C1, CCL7, ARHGEF2, NR4A2, HRC, MPC1, CDK4, RGS14, BATF, PAIP2, TANK, HS2ST1, KEAP1, ARMC8, GDF15, CRELD1, MTSS1, RNF6, KIR2DS2, SMU1, ESAM, HDGF, HEMK2, UBE3B, FABP4, FLNB, STX4, MARCO, ZMYM3, NUDT6, PLIN2, DGKI, HP1BP3, DENND4C, DENND4A, EPHA1, SCARB2, APOD, KLRD1, ZNF540, TRAPPC1, SLC2A6, CTDSPL2, ZCCHC9, KBTBD4, TMEM200A, PLEKHA1, BAIAP2, SAMSN1, PSME2, RUVBL2, CCL1, VNN1, CD81, SRPK2, KAT2A, TFEB, SMC2, ST8SIA4, ATF1, ENTR1, TMIGD3, ITGB5, RCC2, CASP4, CTSL, APH1B, TRPV1, DEPDC1, WDR87, EIF4H, RGS16, FCN1, SNRNP70, LHFPL6, SPEG, SUZ12, ALDOC, NR3C1, AMY2A, PICK1, VAMP5, CMTM1, GALNT2, EBI3, AK3, LDLRAP1, XCL2, POLB, UBE2L6, IKZF4, HDGFL3, RPP38, SALL4, SF1, P2RY10, SLC1A3, AOAH, ALDH4A1, SIN3B, PEX3, TAX1BP1, IPO8, C1QC, INPP5A, MGLL, IFITM3, STAG3, NR1H3, RYK, TGM2, TSC22D3, RNASEL, KLK1, CSF2, AASDHPPT, TBK1, AHI1, TMF1, ATF2, ELMO1, RDH11, ZZEF1, IL13, GZMB, TNFRSF9, CHST15, CBY1, GZMA, WDR13, DCAF12, GNG8, MMAB, CLK2, EPSTI1, HIBADH, FANCD2, TPST1, ENY2, DNASE2B, AZIN1, PCNA, KDM5B, EBAG9, ATP1A1, ADORA3, SLC2A14, TOR1AIP1, TXNIP, C18orf21, RTP4, PTPN3, FANCL, DHRS3, PBX3, INSIG2, XAF1, SNAPIN, PLAT, RASSF5, TTLL4, JADE3, PLK3, HCAR3, SEC24A, PLP1, MRE11, SPNS1, CMTM6, KIFC3, ZBED2, ZNF410, NUDT4, SDR39U1, NOL7, TASP1, LMAN1, RAB38, TPM2, GIT2, CKB, TUBGCP6, RAB21, ATP6V0A2, KIAA1143, ECD, CELA1, KIAA0513, ARG2, GLS, AMY1A, SLC25A37, RALA, GCAT, CCDC50, GNAS, PIP5K1B, TNFRSF8, DARS1, ASB1, CHRNA6, AGPAT4, SEC61G, DOK4, CD36, MAP3K20, GSKIP, LRIG2, CNOT7, VWA1, ZCCHC14, MAT2B, MMS19, TBC1D8, TIMP1, MED7, AK2, CTSK, ACTA2, HNF1B, CENPH, EGR1, GBP5, GLDC, RASGRP2, STX2, EIF2AK3, NPR1, SEPSECS, CYB5R2, APEX2, LRRC8A, RHPN1, ANKRD37, PSMA2, BCAS3, BRD7, ASIP, PISD, HAMP, RPS6KA5, C21orf91, ABCF3, FMNL2, NAMPT, EPHB2, ACP2, GTF2IRD2, PSMB9, TRAF1, EIF2B5, GTF2I, TNFRSF17, DNAJC30, DUSP4, FCSK, IGFBP4, GTF2B, STX11, LAMP1, YWHAZ, ABCC10, BHLHE40, HDAC9, SPRED1, PPFIA1, TBL2, NCOA1, POLR2H, GTF2H1, NETO2, TRMT5, PER1, CCNL2, MAGEF1, MAT2A, PLPBP, ECEL1, HNRNPM, PHKA2, APOB, CABLES1, CD300LB, TNF, OVGP1, TM2D3, ATP5MJ, RFC1, GTF2H3, RFX5, TMSB10, BATF3, PLA2G4B, P3H3, PSMA4, CROCC, ADAMDEC1, GAPDH, IFI35, PDIA4, THOC7, LTA4H, IFI16, SESN1, ABAT, FABP3, XCL1, MEGF6, EPS8L2, ATXN1, TREM2, HGS, HEBP2, PMF1, GNLY, STAT1, BACE1, LLGL2, RNASE1, CST7, FKBP1A, NEO1, UBR1, MRPL51, NAGPA, UBL5, OAS2, ALOX5, GABPB2, SLC8B1, SOCS2, GART, C19orf18, DYNLRB1, ME3, C1QB, IFNG, PSAP, C1QA, VIPR1, MIF, SIAH2, SIGLEC11, MED6, RANBP9, FKRP, TGFBR3, GPR15, DNAJC19, SNRPC, PMAIP1, IRF4, PCED1A, PEX11B, NPEPL1, PRSS23, TPCN1, ZNF207, DUSP10, CCR8, TPI1, TLE2, BOK, HILPDA, RABL2B, BCOR, KRT86, NUDT5, YAF2, APOL6, CCDC28A, PSMB8, KIR3DL1, BANP, UBXN11, TNFSF10, SCO2, TMEM181, PC, MFF, LMCD1, TNIP3, TIMP3, LAMP3, NUP58, SPTBN1, EPHB4, SON, NPB, KIR3DL2, RDH10, SAT1, SAP30, LTA, XRCC3, PSMA3, CUEDC2, SOS1, FOXP2, AICDA, LRRN4, UBE2E1, NOLC1, IL7R, PDCD10, STAT3, PGK1, SLC44A1, RABL2A, ZDHHC8, PACSIN2, WTAP, APOE
